Paper: PMC11310090
Source: Rummagene, which extracts columns of genes from supplementary tables. Genes are given as human symbols even where the study used another organism, and not in the table's order.

Column: CNR2-7-e2141.nxml-TABLE_2-Patient_ID
Genes (6): FANCA LYST CEBPA ID3 ID1 DDX41

Column: CNR2-7-e2141.nxml-TABLE_3-Family
Genes (13): ID2 IDH2 IGFN1 RAD50 ID4 TET2 FGFR3 IDH1 BRCA2 ETV6 JAK2 DNMT3A GATA2

Column: CNR2-7-e2141-s001.docx-0-ABCB7
Genes (36): ALAS2 ABL2 AURKA BRIP1 ASXL1 ALK BRCA2 ACD AP3B1 AK2 CBL CBX7 BRAF ATR APC CBFB CALR BCL2 CDIN1 BCR AKT1 AKT2 AURKB ANKRD26 ARAF BTK ABL1 AR ATM BCOR BAP1 BRCA1 AURKC AKT3 AKR1B1 ACBD5

Column: CNR2-7-e2141-s001.docx-0-CCND1
Genes (37): EPCAM CDKN2A CCND2 CDKN2C EPHA3 CHEK2 CREBBP DDR1 DNAJC21 ERBB3 EPHA2 CTNNB1 DDR2 CSF1R DNMT1 CDKN1B CCND3 CDK6 CDAN1 CDKN2B CCNE1 EPHA4 CTC1 CXCR4 ERBB4 DDX41 CEBPA EPHA1 ELANE CDK4 DKC1 DNMT3A EPHB2 EGFR CSF3R ERBB2 DOT1L

Column: CNR2-7-e2141-s001.docx-0-ERCC2
Genes (37): FGFR1 GATA2 ERCC4 G6PC3 EZH2 FLT1 GATA1 FUS ESR1 FANCB FLT3 FANCA GLRX5 FH ERCC3 ETV6 SLX4 FANCD2 FBXW7 FANCL FANCF FANCE FGFR4 FGF4 FLCN FANCM FYN FLT4 FKBP5 ERCC6L2 FANCC FGF3 FGFR2 GFI1 FGFR3 FANCG FANCI

Column: CNR2-7-e2141-s001.docx-0-GNA11
Genes (37): IDH1 IGF1R MAPK1 KDR MAP3K1 ID3 KMT2A JAGN1 JAK2 HAX1 LYST JAK1 HGF MAP3K11 HDAC9 MAP4K1 KRAS LYN MAP2K4 HOXA11 KLF1 IDH2 HNRNPK HSP90AA1 IGF2 GNAQ LCK MAP3K4 IKZF1 JAK3 KMT2D KIT MAP2K1 MAP2K2 HRAS GP1BA LIG4

Column: CNR2-7-e2141-s001.docx-0-MAPK8
Genes (36): MYH9 MYCN MSH6 NOTCH2 MXRA5 MYC MTOR NCOR2 BORCS8-MEF2B MSH2 NOP10 NTRK1 MST1R NOTCH3 MLH1 MDM2 NTRK2 NF2 NAF1 NHP2 NOTCH4 MPL NPM1 TENT4B MEF2B MYD88 MASTL NOTCH1 PALB2 NRAS MITF NF1 MET MMP2 NTRK3 MGMT

Column: CNR2-7-e2141-s001.docx-0-PARN
Genes (38): RAD51C PIK3R2 PDGFB PDSS2 RAC1 POT1 PDGFRB PDGFRA RBBP6 PGR PIK3R1 RAC2 PTEN PIK3CD RAB27A PTPN11 PGF PIK3CB RET RBM8A RAD51 PIK3C2B PHF6 PML RAD21 PAX5 RAF1 PTPDC1 RARA RECQL PMS2 PUS1 PIP5K1A PRKCZ PTCH1 RAD50 PLCG2 PIK3CA

Column: CNR2-7-e2141-s001.docx-0-REV7
Genes (38): RPL27 RPL35A RPS27 SEC23B SLX4 RPS17 RPS26 RPL31 RPL15 RFWD3 SLTM SLC25A38 RPS7 SLC37A4 SLC19A2 ROS1 RPS15 SF3B1 RTEL1 SBDS RPS10 SAMD9 SF3B2 RPL36 RICTOR RUNX1 RPL5 RPL23 SAMD9L RPL11 RPL4 RPS27A RPS19 RPS29 SH2B3 RPL26 RPS24 RPS28

Column: CNR2-7-e2141-s001.docx-0-SMARCB1
Genes (35): VEGFB SRC XRCC2 TSC2 SRSF2 TET2 TEK SMOX WAS VPS13B TINF2 SMC1A VPS45 SMO SMC3 SRP72 TYK2 WRAP53 U2AF1 TERT UBE2T TAOK2 VEGFA SYK STK4 TOP2A STAG2 TCIRG1 YES1 STK11 TAOK1 USB1 TSC1 TP53 WT1
